Gene lists read by software from the paper's tables and supplementary files (Rummagene). Names were converted to human gene symbols, whatever the organism studied; row order is not kept.

Genes (7): PTEN HDAC5 SLC8A1 SLC24A4 ATP2B1 SATB2 AGTR1
Column: JCMM-22-4024.nxml--Target_molecule
Caption: other miRs with decreased expression suppress osteogenesis of VSMCs through targeting at osteogenic transcription factors**1**  Targets and expression changes of different miRs in VC processionACVR2A CTNNBIPRunx2PTENSATB2OsterixKLF4/KLF5AT1RMef2c/RhoBNCKX4PMCA1NCX1HDAC5HoxA2

Paper: PMC6111818
